Paper: PMC11111303
Gene lists read by software from the paper's tables and supplementary files (Rummagene). Names were converted to human gene symbols, whatever the organism studied; row order is not kept.

Column: IJE2024-6674506.nxml-Table_4-Gene_name
Genes (8): BCL3, MXD1, MYH10, NR6A1, PDGFB, PELI1, PFKFB3, TREML4
